Paper: PMC12178073
Gene lists read by software from the paper's tables and supplementary files (Rummagene). Names were converted to human gene symbols, whatever the organism studied; row order is not kept.

Column: 12964_2025_Article_2225.nxml-Table_3-Target
Genes (6): DDX17, DDX21, DDX3X, DDX49, DDX5, RIGI
